Gene lists read by software from the paper's tables and supplementary files (Rummagene). Names were converted to human gene symbols, whatever the organism studied; row order is not kept.

Genes (6): PRB3, GPANK1, C6orf47, CLIC1, MSH5, BAG6
Column: materials-16-00996.nxml--Grain
Caption: also observed in G3 and G4 grains, and the corresponding data are listed in **Table 1**  Maximum width (along CD) and height (perpendicular to CD) of G1-G8 grains marked in Figure 11 after hot compressive strain of 0 and 25% at 523 K. Unit: μmG125%G2G3G4G5G6G7G8

Paper: PMC9919633
